Paper: PMC10971373
Gene lists read by software from the paper's tables and supplementary files (Rummagene). Names were converted to human gene symbols, whatever the organism studied; row order is not kept.

Column: life-14-00367.nxml-Table_1-Marker
Genes (7): GAPDH IL10 IL2 IL6 MMP7 MMP9 THY1
